Gene lists read by software from the paper's tables and supplementary files (Rummagene). Names were converted to human gene symbols, whatever the organism studied; row order is not kept.

Genes (5): KRT1, KRT3, KRT4, KRT5, KRT7
Column: mmc1.xlsx-T5_IBD_Risk_Genes_Kmeans-Unnamed_1
Caption: supplementary Tables 7-12

Paper: PMC8258998
